Source: Rummagene, which extracts columns of genes from supplementary tables. Genes are given as human symbols even where the study used another organism, and not in the table's order.

Genes (24): FUS TSC1 TEC ERBB3 PABPC1 CDKN1A IL21R FLNA RB1 STAG1 ASXL1 ATP2B3 MUC16 KMT2D RNF213 FGFR3 SMC1A TP53 BRCA2 PIK3CA WT1 KMT2C SMAD3 ARID1A
Column: ccr-22-3642_supplementary_tables_1_suppts1.xlsx-Table_S4_Filtered_WES_results-Hugo_Symbol; ccr-22-3642_supplementary_tables_1_suppts1.xlsx-Table_S4_Filtered_WES_results-Gene_refGene
Caption: Supplementary TablesSupplementary Table 1: Patient and tumor sample informationSupplementary Table 2: Tumor mutation burdenSupplementary Table 3: Unfiltered whole exome sequencing mutation analysisSupplementary Table 4: Filtered whole exome sequencing mutation analysisSupplementary Table 5: Immunohistochemistry scores of tumorsSupplementary Table 6: FACS panel for PBMC analysisSupplementary Table 7: Geometric mean fluorescence intensity (GMFI) from PBMC FACSSupplementary Table 8: Representativeness of Study Participants  Click here for additional data file

Genes (10): PTPRC HAVCR2 CX3CR1 CD33 CD27 CD4 CD8A TIGIT CD38 NCAM1
Column: ccr-22-3642_supplementary_tables_1_suppts1.xlsx-Table_S6_FACS_panel-T1

Genes (6): CD27 CD33 NCAM1 PTPRC CD8A CD4
Column: ccr-22-3642_supplementary_tables_1_suppts1.xlsx-Table_S6_FACS_panel-Control; ccr-22-3642_supplementary_tables_1_suppts1.xlsx-Table_S6_FACS_panel-Control_1

Genes (9): EOMES CD27 CD69 CD4 HNF1A CD33 CD8A PTPRC NCAM1
Column: ccr-22-3642_supplementary_tables_1_suppts1.xlsx-Table_S6_FACS_panel-Fix_Perm

Genes (9): CD4 CD27 NCAM1 PTPRC CD8A ENTPD1 KLRK1 CX3CR1 CD33
Column: ccr-22-3642_supplementary_tables_1_suppts1.xlsx-Table_S6_FACS_panel-T2

Paper: PMC10233355
